Paper: PMC7287308
Gene lists read by software from the paper's tables and supplementary files (Rummagene). Names were converted to human gene symbols, whatever the organism studied; row order is not kept.

Column: mmc5.docx-1-Gene_1
Caption: Multimedia component 5
Genes (18): SELENOO, TXNRD2, SELENOM, SELENOI, GAPDH, SELENOT, SELENON, GPX1, SELENOF, SELENOP, SELENOW, MSRB1, TXNRD1, SELENOH, GPX3, SELENOK, SELENOS, GPX4
